Gene lists read by software from the paper's tables and supplementary files (Rummagene). Names were converted to human gene symbols, whatever the organism studied; row order is not kept.

Genes (108): ZNF83 NCOA1 NRG3 CELF4 SORCS3 FBXL17 EEFSEC DAB1 NLGN1 CDIN1 ERC2 CUX2 ITCH PCDH9 ILRUN SGCD OR10W1 CROT LRRC3B LCORL PTN CTIF ZNF831 GNG7 PRRG4 GLP2R FAM227A PHIP AFF3 SCGN CTNNA2 ADGRB2 SLC39A8 GATAD2A GPX7 LEPR SOX6 FLYWCH2 PDE1C ELN ANO10 GRM8 MAD1L1 HACD2 CNTNAP5 MAML3 SALL1 PINX1 TRIM9 MAP2K1 MYO16 TERF1 PTK7 REV3L UNC5B PDS5B OPRD1 TBCD HCN1 HCN4 MLLT10 PGPEP1 WSCD2 MEIS1 SLC14A2 KY NCAM1 DCC PTPRT SETBP1 PDE4B PRDM6 JADE2 DPYD SLC9A3 ROBO2 MCMDC2 TAFA2 SLC17A4 HACD4 XKR4 FOXP2 PAX6 BCL2L13 SLC28A2 PTPRO SMG6 LMX1A YLPM1 WNT4 MTUS2 VIPR2 CHMP4C CPA6 TCP11 APOB OR10H4 CYP7A1 HIVEP2 PRKG1 LAMA2 SDK1 CTNNA3 DUSP6 MAGI1 ZSCAN12 VCAN NAV3
Column: 42003_2025_9177_MOESM4_ESM.xlsx-Supplementary_Data_1-Unnamed_6

Paper: PMC12770427
